Paper: PMC11002309
Source: Rummagene, which extracts columns of genes from supplementary tables. Genes are given as human symbols even where the study used another organism, and not in the table's order.

Column: mmc1.pdf-5-Gene_Name
Genes (7): UBC, HACE1, MOXD1, YWHAZ, THBS1, GLRX, FBN1
